Paper: PMC9189025
Gene lists read by software from the paper's tables and supplementary files (Rummagene). Names were converted to human gene symbols, whatever the organism studied; row order is not kept.

Column: mmc2.xlsx-B_sample_pooling-Unnamed_3
Caption: (Figure 1). Cell type isolations were repeated multiple times on different cohorts of larvae (**Table S1**)  Table S1. Cell type sample details and Next-Seq sequencing statistics, related to STAR Methods
Genes (7): GPANK1, C5, ATP5PF, F5, CLIC1, ARHGEF15, RPS5

Column: mmc2.xlsx-B_sample_pooling-Unnamed_4
Genes (5): C7, OR6A2, MSH5, SLC10A7, F7
